Paper: PMC2413085
Source: Rummagene, which extracts columns of genes from supplementary tables. Genes are given as human symbols even where the study used another organism, and not in the table's order.

Column: 431_2008_Article_740.nxml--Gene
Caption: variety of human diseases, including pathologies associated with defects in Rabs or Rab-associated proteins [**1**]  Human monogenic diseases caused by a Ras-associated binding (Rab) protein or Rab-associated protein defectMYO5ARAB27AMLPHREP1GDI1RAB7RAB3GAP1RAB3GAP2
Genes (6): GDI1, MLPH, MYO5A, RAB27A, RAB3GAP1, RAB3GAP2
